Paper: PMC10433683
Gene lists read by software from the paper's tables and supplementary files (Rummagene). Names were converted to human gene symbols, whatever the organism studied; row order is not kept.

Column: v1.xml-Table_2-Gene
Genes (12): PTEN, MEN1, WT1, PTCH1, BRCA1, VHL, NF2, RET, RB1, APC, NF1, BRCA2
